Paper: PMC11418936
Gene lists read by software from the paper's tables and supplementary files (Rummagene). Names were converted to human gene symbols, whatever the organism studied; row order is not kept.

Column: nihpp-2024.09.06.611551v1.nxml-Table_1-Marker
Genes (6): CCR2 CXCL10 FCGR1A MRC1 PTPRC TLR9
